Paper: PMC9950953
Gene lists read by software from the paper's tables and supplementary files (Rummagene). Names were converted to human gene symbols, whatever the organism studied; row order is not kept.

Column: main.nxml--Unnamed_0
Caption: correlations between glucose, insulin, incretins, and bone biomarkers were assessed using Spearman rank correlation (**Table 2**)  Spearman correlation between iAUCs for glucose, insulin, GIP, and GLP-1 from minutes 0–30 and biomarkers of bone metabolism from minutes 0–120CTXBSAPOPGOsteocalcinSclerostinPTHRANKLRANKL to OPG ratio
Genes (5): CYP27A1 PAX5 PTH TNFRSF11B TNFSF11
